Paper: PMC7321885 (part 2 of 6)
Source: Rummagene, which extracts columns of genes from supplementary tables. Genes are given as human symbols even where the study used another organism, and not in the table's order.

Column: mmc2.xlsx-CD8FGFBP2-names
Genes (976): AATF ABCF1 ABHD17A ABI3 ACAP2 ACAT1 ACP1 ACSS1 ACTB ACTG1 ACTN4 ACTR2 ACTR3 ADAM10 ADD3 ADGRG1 ADRB2 ADRM1 ADSS2 AGPAT4 AGTPBP1 AHNAK AKAP13 AKAP8 AKAP9 AKNA AKR1B1 ALDOA ANAPC15 ANAPC5 ANKRD11 ANXA2R ANXA5 ANXA6 AP1G1 AP2B1 AP2M1 AP2S1 APMAP APOBEC3G APOL6 APRT ARB2A ARF1 ARF6 ARGLU1 ARHGAP30 ARHGAP45 ARHGDIB ARHGEF3 ARL4C ARL5A ARL6IP1 ARL6IP4 ARL6IP5 ARPC1B ARPC2 ARPC3 ARPC4 ARPC5 ARPC5L ARRB2 ASCL2 ATM ATP2B1 ATP5F1A ATP5F1E ATP5MC2 ATP5MC3 ATP5ME ATP5MF ATP5MG ATP5MJ ATP5MK ATP5PB ATP5PD ATP5PO ATP6AP2 ATP6V0B ATP6V0D1 ATP6V1F B2M B4GALT4 BACC1 BBLN BCAP31 BCL11B BCL7C BCLAF1 BHLHE40 BIN1 BIN2 BLOC1S1 BLOC1S6 BLTP1 BPGM BPTF BRD2 BRK1 BSG BTF3 BTG2 BTN3A1 BUD31 BZW1 C12orf57 C12orf75 C19orf25 C1D C1orf21 C9orf78 CA5B CALM1 CALR CAMLG CANX CAP1 CAPN2 CAPZB CASP8 CAST CBX3 CCDC88C CCL4 CCL5 CCND2 CCND3 CCNDBP1 CCNK CCNQ CCT6A CCT7 CD164 CD226 CD247 CD300A CD320 CD3D CD3G CD46 CD47 CD48 CD52 CD53 CD58 CD8A CD99 CDC42 CDC42SE1 CDK2AP2 CEBPB CELF1 CELF2 CEMIP2 CEP57 CEP78 CFL1 CHCHD2 CHD1 CHD3 CHMP1B CHST11 CHST12 CIB1 CIRBP CIRSR CLIC1 CLIC3 CLK4 CLTA CLTB CMC2 CMPK1 CNOT2 CNOT7 COMMD5 COMMD6 COPE COPS4 COPS6 COPS8 COPS9 CORO1A COX16 COX4I1 COX5A COX6A1 COX6B1 COX6C COX7A2 COX7A2L COX7B COX7C COXFA4 CRBN CREM CRIP1 CSDE1 CSGALNACT1 CSNK1A1 CSNK1D CST7 CTDSP1 CTSC CTSS CTSW CUTA CYBA CYC1 CYRIB CYTH1 DAZAP2 DBF4 DBI DDIT4 DDX19B DDX21 DDX39A DDX39B DDX3X DDX46 DGKD DGKZ DHRS7 DHX29 DHX36 DHX9 DIAPH1 DIP2A DIS3 DNAJB11 DNAJC1 DNTTIP2 DPP7 DSTN DUSP14 DUSP5 EAPP EBP EDF1 EEF1B2 EEF1D EEF2 EFCAB14 EFHD2 EGLN1 EGLN2 EIF1 EIF1AX EIF2AK1 EIF2AK2 EIF2S2 EIF3A EIF3D EIF3E EIF3F EIF3G EIF3H EIF3K EIF3L EIF3M EIF4B ELL2 ELOB ELP5 EMP3 ENC1 ENPP4 EPHX4 ERGIC3 ERP29 ERP44 ETF1 ETS1 EWSR1 FAM32A FAU FBXO7 FBXW5 FCGR3A FCRL6 FDPS FGFBP2 FGL2 FIS1 FKBP11 FKBP8 FLI1 FLNA FMNL1 FNDC3A FOSL2 FRG1 FRYL FTH1 FTL FUNDC2 FUS FXYD5 G3BP1 G6PD GADD45B GALNT3 GCLM GDE1 GK5 GLOD4 GLRX GLUL GMFG GNAI2 GNAI3 GNB2 GNG2 GNG5 GNL2 GNLY GNPTAB GOLGA4 GOLPH3 GPKOW GPR65 GPSM3 GRAP2 GRB2 GSTK1 GSTP1 GTF3A GTF3C1 GUK1 GZMA GZMB GZMH GZMM H1-2 H1-3 H1-4 H2AZ2 H4C3 HCLS1 HCST HIGD2A HLA-B HLA-C HLA-DPB1 HLA-E HLA-F HMGB1 HMGN3 HMOX2 HNRNPA1 HNRNPA2B1 HNRNPA3 HNRNPAB HNRNPDL HNRNPL HOPX HPGD HSD17B10 HSD17B11 HSP90B1 HSPA5 HSPA9 HTATSF1 ICAM2 ICAM3 ID2 IDH2 IDH3B IDH3G IDI1 IER2 IFIT2 IFITM1 IFITM2 IFT57 IGF2R IKZF1 IL12RB1 IL2RG IL32 ILF2 IMP3 INSIG1 IQGAP2 IRF1 IRF2BPL ISG20 ISG20L2 ITGA4 ITGAL ITGAM ITGB1 ITGB2 ITGB7 ITK JMJD6 JOSD1 JTB KCNAB2 KIDINS220 KLF13 KLF2 KLF3 KLRD1 KLRG1 KMT2E KRAS KRT10 KRTCAP2 LAIR1 LAIR2 LAMTOR4 LAPTM5 LAT LBR LCP1 LDHA LDHB LGALS1 LILRB1 LIMD2 LITAF LMNB1 LMO4 LNPEP LPCAT1 LPGAT1 LRPAP1 LRRC8C LRRFIP1 LSP1 LUC7L3 LY6E LYAR M6PR MACF1 MAF MAFF MAP1LC3B MAP2K3 MAPK1 MAPK1IP1L MAT2A MATK MAZ MBNL1 MBP MECP2 MED4 MED6 METRNL MFNG MGAT1 MGST3 MIDN MIER1 MMP24OS MNAT1 MORF4L1 MPHOSPH8 MRPL1 MRPL41 MRPL43 MRPS11 MRPS12 MSL2 MSN MT-ATP6 MT-CO1 MT-CO2 MT-CYB MT-ND3 MT-ND4 MT-ND4L MT-ND5 MT1E MT2A MTCH1 MTFP1 MTPN MTSS1 MVD MXD4 MYBL1 MYH9 MYL12A MYL12B MYL6 MYO1F MYO1G MZT2B N4BP2L2 NAA10 NAA38 NACA NARF NBN NDFIP1 NDUFA12 NDUFA13 NDUFA9 NDUFAB1 NDUFB1 NDUFB10 NDUFB11 NDUFB2 NDUFB4 NDUFB7 NDUFB9 NDUFC2 NDUFS5 NDUFV1 NEDD8 NELFE NFE2L2 NIFK NIPBL NKG7 NMT1 NOP53 NOSIP NPC2 NR1D2 NR4A2 NR4A3 NRDC NSD3 NSMCE1 NUCKS1 NUCLEOLIN OASL ORAI1 ORMDL1 OS9 OSTC OSTF1 OXSR1 P2RY8 P4HB PAIP2 PAK2 PARL PARP14 PATL2 PAXX PCMT1 PCNT PCYT1A PDE4D PDE7A PDIA3 PET100 PFDN5 PFN1 PHF20 PHF20L1 PIK3R1 PIP4K2A PJA2 PKN1 PLAC8 PLEK PLEKHA3 PLEKHF1 PLGRKT PNISR PNRC1 POLR2F POLR2I POLR2L POMP PPIA PPIB PPP1CA PPP1R18 PPP2R5C PPP3CC PPP4C PRDM1 PRELID1 PRF1 PRKCB PRKCH PRKX PRMT2 PRP4K PRPF38B PRPF40A PRPF8 PRR5 PRSS23 PSAP PSMA7 PSMB1 PSMB10 PSMB3 PSMB4 PSMB6 PSMB8 PSMD11 PSMD8 PSME1 PSMG3 PTBP3 PTGER2 PTP4A2 PTPN4 PTPN7 PTPRA PTPRC PTPRCAP PTPRE PTRH1 PTRHD1 PUS7L PWWP2A PXN PYHIN1 PYURF RAB14 RAB22A RAB29 RAB4A RAB5A RAB5C RAB5IF RAB8B RABGGTB RAC2 RACK1 RAD21 RALGAPA1 RALY RAP1B RASA3 RASGRP2 RASSF5 RBL2 RBM17 RBM25 RBM27 RBM3 RBM38 RBM39 RBX1 RHBDF2 RHOA RIOK3 RIPK2 RIPOR2 RNF115 RNF125 RNF149 RNF166 RNF168 RNF213 RNF4 RNF7 RNPEPL1 RNPS1 ROCK1 RPA2 RPL10 RPL10A RPL11 RPL12 RPL13A RPL14 RPL15 RPL17 RPL18 RPL18A RPL19 RPL21 RPL22 RPL23 RPL23A RPL24 RPL26 RPL27 RPL27A RPL29 RPL3 RPL30 RPL31 RPL32 RPL34 RPL35 RPL35A RPL36 RPL36A RPL36AL RPL37 RPL37A RPL38 RPL4 RPL5 RPL6 RPL7 RPL7A RPL9 RPLP2 RPN2 RPS11 RPS12 RPS13 RPS14 RPS15 RPS15A RPS16 RPS18 RPS19 RPS19BP1 RPS2 RPS20 RPS21 RPS23 RPS24 RPS25 RPS26 RPS27 RPS27A RPS27L RPS28 RPS29 RPS3 RPS3A RPS4X RPS5 RPS6 RPS7 RPS8 RPS9 RPSA RRBP1 RSBN1L RSL24D1 RSRC2 RSRP1 RSU1 RTF1 RTN4 RWDD1 S100A10 S100A11 S100A4 S100A6 S1PR4 S1PR5 SAMD3 SAMD9 SAMHD1 SAP30BP SAR1A SCAF11 SCLT1 SCP2 SDHC SEC11A SEC11C SEC61G SELENOK SELENOS SELPLG SEPHS2 SERF2 SERINC1 SERINC3 SERPINB1 SF3B1 SFT2D1 SH2D2A SH3BGRL SH3BGRL3 SH3BP5 SH3KBP1 SIAH2 SIGIRR SIPA1 SIRT2 SKAP1 SKIL SKP1 SLA SLC20A1 SLC25A3 SLC25A4 SLC25A6 SLC38A1 SLC71A1 SLFN5 SMAD7 SMAP2 SMARCA5 SNRK SNRPB2 SNRPD1 SNRPD2 SNU13 SNX3 SOCS1 SON SP100 SPAG7 SPCS1 SPCS2 SPCS3 SPN SPON2 SPPL2A SPSB3 SQOR SRP14 SRP9 SRPK2 SRRM1 SRRM2 SRSF11 SRSF2 SRSF3 SRSF9 SSB SSBP1 SSBP4 SSNA1 SSR2 SSU72 ST3GAL1 ST3GAL5 ST6GALNAC6 STAT1 STK10 STK38 STXBP3 SUB1 SUCLG1 SUCO SUMO3 SUN2 SUPT4H1 SUPV3L1 SYAP1 SYF2 SYNE1 SYNE2 SYNGR1 SYTL1 SYTL3 TAGLN2 TAOK3 TAPBPL TBCA TBCB TBPL1 TBX21 TCEA1 TCF25 TECR TENT4B TENT5C TERF1 TERF2IP TES TEX264 TFDP2 TGFB1 TGOLN2 THEMIS2 TIMM10 TLE4 TLE5 TLN1 TMA7 TMBIM1 TMBIM6 TMC8 TMCO1 TMED2 TMEM11 TMEM167A TMEM219 TMEM248 TMEM59 TMEM9B TMF1 TMSB10 TMSB4X TMX4 TNFRSF14 TNFRSF1B TNIK TNRC6B TOB1 TOMM7 TOP2B TPM3 TPM4 TPST2 TPT1 TRAPPC10 TRAPPC3 TRIR TSC22D3 TSC22D4 TSPAN2 TSPAN32 TSPO TTC14 TTC38 TUBA4A TUFM TXN TXNIP TXNL4A TYROBP UAP1 UBA52 UBALD2 UBE2B UBE2F UBE2J1 UBE2L3 UBE2Q2 UBL5 UBXN1 UCP2 UFC1 UPP1 UQCR10 UQCRB UQCRFS1 UQCRH UQCRQ URI1 USP16 USP28 USP34 UTRN UXT VAMP2 VAPA VASP VAV3 VBP1 VCL VPS13C VPS26A VPS37B VPS4B VTI1B WAS WASF2 WBP11 WDR45 WDR83OS WHAMM XBP1 XRN1 YBX1 YPEL1 YWHAQ YWHAZ YY1 ZAP70 ZBP1 ZBTB44 ZBTB7A ZC3H13 ZCCHC17 ZEB2 ZNF276 ZNF292 ZNF683 ZNF800 ZNHIT1

Column: mmc2.xlsx-CD8RPL-names
Genes (842): AACS ABCD3 ABHD12 ABRAXAS2 ACAD8 ACLY ACOT11 ACTR3B ACTR3C ACTR5 ADAM15 ADAM17 ADAT2 ADGRF1 ADGRG5 ADGRG7 ADHFE1 ADIRF ADM2 AFF3 AGBL3 AGR2 AHCTF1 AIDA AKR1C2 ALDH1L1 ALDH3A1 ALG1 ALMS1 ALYREF AMACR AMMECR1 AMN1 AMT ANGPT2 ANKRD18B ANKRD34A ANXA10 ANXA3 AP1M2 AP4E1 APAF1 APP ARF3 ARFIP1 ARHGAP1 ARHGAP24 ARHGEF5 ARMC10 ARMC9 ASCL2 ASPSCR1 ASS1 ATAD3C ATF5 ATF7IP2 ATG2B ATN1 ATP8B2 ATP9B AVIL AXL B2M B3GALT2 B4GALT1 BACE2 BACH1 BAP1 BCL11A BCL2L15 BCL7A BIRC6 BMPR2 BNIPL BRD3 BRDT BTBD16 BTBD19 BTBD2 BTBD7 BTBD8 C10orf143 C10orf95 C11orf71 C19orf33 C19orf44 C1orf198 C1orf56 C20orf96 C2CD3 C2CD4D C3orf18 C4orf36 C6orf47 CA10 CA13 CADM1 CAMK2D CAMTA2 CAPN15 CAPS CARF CAV1 CAV2 CAVIN2 CBR4 CCDC120 CCDC61 CCDC71L CCN1 CCNY CCR10 CD101 CD79A CDC42EP2 CDK5RAP2 CEP126 CEP128 CEP170 CEP83 CERT1 CFAP45 CFAP54 CFAP68 CHAC1 CHN2 CHRNA10 CHST10 CLASP2 CLCA4 CLDN4 CLN5 CNN3 CNP COCH COL1A1 COLGALT2 COQ8B CPAMD8 CRABP2 CRIM1 CRIP2 CROT CSPP1 CSTA CTBP2 CTHRC1 CTSH CTSZ CUL4A CWF19L1 CX3CR1 CXADR CXCL1 CXCL3 CYB561 CYB561A3 CYP2R1 CYP3A5 CYP4B1 DAG1 DAPL1 DCAF17 DDR1 DDX20 DEFB1 DENND2C DEPDC1B DEPDC5 DERL3 DET1 DGKA DHRS2 DHX38 DLG2 DLGAP3 DMPK DNAJC25 DOC2A DOCK5 DONSON DPEP1 DPH1 DPH7 DPY19L1 DPYSL2 DSP DVL1 EBLN2 EDEM1 EEF2KMT EFHC1 EFS EGLN3 EHF EI24 EIF2S3 EIF2S3B ELAPOR2 ELF2 ELF3 EMP2 ENDOD1 ENKD1 ENPP5 EPB41L4A EPCAM EPCIP EPDR1 EPHA2 EPN3 ERBB2 ERCC4 ERGIC1 ESM1 ESRP1 EVI5 FABP4 FAIM FAM120B FAM13B FAM193B FAM20B FAM228B FAM3B FANCC FASTKD3 FBLN5 FBP1 FBXL12 FBXO28 FBXO41 FBXO42 FCGR3A FERMT1 FLAD1 FNDC3B FNIP1 FOCAD FOXA1 FOXD2 FOXK1 FOXO3 FRMD6 FRRS1 FXYD3 GALNT3 GAN GAREM1 GDAP1 GDF11 GDF15 GHRL GINS3 GJB4 GJB6 GLB1L3 GNAL GOLGA6L4 GOLGA8A GP1BA GPRASP1 GPX2 GRAMD1B GRTP1 GTF3C1 GZMH H1-0 H1-3 H1-5 H2AC4 H2AC7 H2BC26 H3C1 H4C16 HACD1 HACL2 HARBI1 HAS3 HBA1 HBA2 HEATR3 HECTD4 HES1 HEY1 HK2 HLA-DOA HOMEZ HOXA13 HS3ST1 HVCN1 HYOU1 ICA1 IDE IDO1 IFIT3 IFT81 IGFBP5 IGFBP7 IGLL5 IL11RA IL18BP IL18R1 IL1RAP IMMP2L IMPACT INO80 INTS8 IPO8 IQCE IRF6 IRGQ ITGAM ITPK1 IVL JARID2 JCHAIN KATNIP KCNAB3 KCNQ5 KCTD2 KCTD7 KDELR3 KDM1B KDM4A KIAA0232 KIF16B KIF19 KIF3C KLF4 KLF5 KLHL11 KLHL26 KMT5B KPNA4 KRT13 KRT15 KRT17 KRT19 KRT20 KRT23 KRT5 KRT6A KRT7 KRT8 KRTCAP3 KYNU L1TD1 LAD1 LAMA3 LAMB1 LAMB3 LANCL3 LASP1NB LCN2 LENG9 LILRA4 LLGL2 LMTK2 LONRF1 LPIN1 LRG1 LRP3 LRRC8B LSMEM1 LTA LTK LTO1 LY6D LYN LYRM4 LYSMD1 MAB21L3 MAFK MAGEA1 MAMLD1 MAN2A1 MAOA MAP2K6 MAP3K21 MAP4K2 MAP7 MAPK6 MAPRE3 MARCKS MBLAC1 MCC MCF2L2 MCM8 MCOLN1 MDFI MDK MERTK MET METTL14 METTL22 MFHAS1 MGST1 MGST2 MIA2 MIGA1 MINDY3 MIS12 MIX23 MLLT1 MLST8 MMP7 MNT MPHOSPH9 MPZ MPZL2 MRI1 MRM1 MROH6 MRPL27 MRPS25 MSH3 MSL1 MSR1 MSTO1 MTA1 MTMR8 MTMR9 MTRF1 MUTYH MVK MXD4 MYEF2 MYH15 MYL6B MYLK4 NAA25 NAGLU NANP NBPF12 NBPF14 NCAPH2 NDRG3 NEK4 NELFB NETO2 NFE2L3 NHSL1 NIBAN1 NIPSNAP1 NIPSNAP3A NLE1 NME2 NMNAT3 NOAZFP NOTCH4 NPIPB11 NPRL3 NRBP2 NTNG2 NUGGC OBI1 ORC2 OSR2 OSTM1 PABIR2 PAK4 PAOX PATZ1 PAXBP1 PBX1 PBX3 PCGF3 PCNX3 PDLIM1 PDZD4 PELI2 PER2 PHF6 PHKA1 PHKB PI3 PIK3R3 PIK3R4 PINLYP PIP5K1C PITPNB PIWIL1 PKD2 PKIG PKP1 PLAC1 PLAG1 PLCB1 PLCH2 PLEK2 PLEKHG4 PLEKHM1 PLPP2 PLPP6 PLXDC2 PNMA3 POFUT1 POLR1A PORCN POU3F1 PPIC PPIP5K1 PPP1R13B PPP1R3B PPP4R1 PRAC1 PRCP PRDM1 PRELID3A PRKAR2A PRKCI PRKD3 PROM2 PRRT3 PRSS16 PRSS22 PRSS38 PRXL2A PRXL2B PSCA PSTK PTGR1 PTGR2 PTK2 PTPN14 PUSL1 PVR PYGM RAB23 RAB31 RAB32 RAB34 RAB40B RABL2B RAD18 RAP2B RASEF RASSF2 RASSF6 RB1CC1 RBAK RBBP8 RBBP9 RBL1 RBM20 RBM33 RBM34 RBM43 RBM45 RCN1 RDH13 RETN RETSAT REXO1 RHCE RHOV RIC3 RIC8B RLIM RNASE4 RNASEH1 RND3 RNF144B RNF169 RNF207 RNPEPL1 RORC RPAP1 RPL10 RPL11 RPL13 RPL13A RPL14 RPL15 RPL18A RPL19 RPL21 RPL23A RPL26 RPL27A RPL28 RPL3 RPL30 RPL31 RPL32 RPL34 RPL35A RPL36 RPL36A RPL37 RPL37A RPL6 RPL7 RPLP1 RPLP2 RPRD1A RPRD2 RPS12 RPS13 RPS14 RPS15 RPS15A RPS16 RPS18 RPS19 RPS2 RPS23 RPS24 RPS25 RPS26 RPS27 RPS27A RPS28 RPS29 RPS3 RPS3A RPS4X RPS6 RPS6KB2 RPS7 RPS9 RTN4R S100A12 S100A13 S100A16 S100A2 S100P SCRIB SCRN1 SCUBE1 SCUBE3 SDC1 SELENOP SERHL2 SERINC2 SERPINB13 SERPINB2 SERPINB3 SERPINB4 SERPINB5 SFN SFT2D3 SGPP1 SH3BGRL2 SKI SLAIN1 SLC12A7 SLC17A9 SLC25A14 SLC30A9 SLC35D2 SLC45A4 SLC60A2 SLC6A8 SLC9D1 SLCO3A1 SLPI SMAD3 SMIM14 SMIM22 SMPDL3B SNCG SNX12 SNX30 SOCS5 SPDYA SPHK1 SPIN4 SPINK1 SPINK2 SPIRE2 SPTBN4 SPTLC1 SRGAP2 SRR SSH2 SSH3 ST6GALNAC1 STAT2 STRN3 STRN4 STXBP5 SUPT6H SVIL SYCE1 SYCP3 SYT1 SYT8 SYVN1 SZT2 TAB2 TACSTD2 TBC1D13 TBC1D14 TBC1D2B TCF4 TCN1 TEF TENT4A TESK1 TEX261 TFAP2A TFR2 TGFBR2 TGFBR3 TGFBRAP1 THAP10 TIGD7 TIMP1 TIMP3 TIRAP TKTL1 TLCD3A TLE3 TLNRD1 TM4SF1 TMC7 TMEM164 TMEM177 TMEM184C TMEM209 TMEM225B TMEM25 TMEM268 TMEM37 TMEM40 TMEM45B TMEM94 TMOD1 TMOD2 TMPRSS4 TMSB4Y TOMM40 TPD52L1 TPGS1 TPM1 TPM2 TPPP3 TRAK1 TRIM25 TRIM29 TRIM31 TRIM33 TRIM56 TRIM59 TRIM61 TRIM65 TRIP4 TRPM7 TRRAP TSKU TSPAN1 TSPAN12 TSTD2 TTC14 TTC22 TTC31 TTC39A TTC4 TTLL5 TUBB6 TULP4 TYW1 UBE2W UBR3 UBXN7 ULBP1 UNKL UROD USP13 USP28 USP31 USP46 VEZT VHL VIRMA VPS37D VPS4A VPS8 VSIG1 VSIG10L VSIG2 WDFY1 WDR27 WDR5B WDR72 WDR83 WFDC2 WNT10A XPO4 YPEL4 ZBTB16 ZBTB24 ZBTB41 ZC3H7B ZDHHC17 ZDHHC19 ZFP57 ZFYVE16 ZHX3 ZMAT3 ZNF211 ZNF248 ZNF254 ZNF26 ZNF280C ZNF33A ZNF33B ZNF345 ZNF365 ZNF468 ZNF484 ZNF517 ZNF544 ZNF549 ZNF566 ZNF57 ZNF587B ZNF606 ZNF615 ZNF66 ZNF671 ZNF688 ZNF689 ZNF738 ZNF777 ZNF782 ZNF787 ZNF789 ZNF793 ZNF805 ZNF808 ZNF813 ZNF84 ZNF85 ZNF852 ZNF862 ZNF93 ZSCAN12 ZSCAN18 ZSCAN30

Column: mmc2.xlsx-CD8MITO-names
Genes (825): A2M ABCA2 ABCB8 ABCC1 ABCC5 ABHD16A ACAD10 ACOT1 ACP2 ACTR3C ACY1 ADAM15 ADAMTS10 ADCY4 AFMID AGAP3 AGFG2 AGPAT3 AIF1 AIFM2 AKAP10 AKT1 AKT2 ALOX5 ALPK1 ALPK2 AMBRA1 ANAPC1 ANAPC7 ANGPTL4 ANK3 ANKH ANKRD36 ANKS6 ANO9 AP2A1 AP4M1 APOC1 APOE APOL2 AREG AREL1 ARHGAP22 ARHGEF37 ARHGEF39 ARHGEF4 ARHGEF40 ARHGEF9 ARL16 ARL8A ASCL1 ASPH ASPHD2 ATF6B ATF7IP ATM ATP10D ATP13A1 ATP6V0A1 ATP6V1E2 ATP8A1 ATP8B2 ATR ATRIP ATRN AVIL AXIN1 B3GALNT2 B3GAT1 B3GLCT B4GALT5 BATF3 BBS2 BCAT1 BCL6 BEST1 BEST4 BLOC1S5 BMF BRD10 BRD8 BRPF1 BRWD3 BTBD8 BTBD9 BZW2 C11orf24 C14orf93 C16orf46 C19orf47 C1QA C1QB C1QC C20orf96 C22orf15 C2CD2 C3 C3orf52 C5orf15 CA13 CALHM6 CAMKK1 CAMSAP1 CARM1 CARNMT1 CARNS1 CASP2 CATSPER2 CCDC15 CCDC154 CCDC18 CCDC50 CCL13 CCL2 CCL28 CCN1 CCNF CD14 CD163 CD300A CD68 CDK10 CDK11B CDK16 CDK19 CDKL3 CDNF CDS1 CDYL CEP126 CEP63 CEP97 CFAP418 CFAP54 CFH CHD4 CHD6 CHIT1 CHPF2 CNNM4 CNOT12 COG3 COPG2 COX18 COXFA4L3 CPSF1 CPSF3 CRTC2 CSKMT CSRP2 CST3 CTNNB1 CTSB CXCL10 CXCL2 CXCL5 CXCL8 CXCL9 CXXC5 CYB561A3 CYTH4 DAB2 DAG1 DBT DCAF4 DDHD2 DDX31 DDX51 DENND3 DENND4B DENND5A DGCR8 DGKH DHRS1 DHX33 DISC1 DNAJC13 DNMBP DOCK5 DOHH DOP1B DPCD DPH2 DPH7 DPY19L4 DRAM1 DRC2 DRC8 DST DTWD2 DUOX1 DYRK2 ECT2 EDC4 EEFSEC EGLN3 EHBP1L1 EIF3C EMC9 ENG EOLA1 EPHA1 EPHX1 EPN1 ERLIN1 ESR2 ESS2 F5 FAAH2 FAAP100 FADS2 FAM120A FAM161A FAM184B FAM20B FAM91A1 FANCD2 FANCL FANCM FARP2 FBLIM1 FBP1 FBRSL1 FBXL6 FBXO31 FBXO36 FBXO38 FCER1G FCGR2A FGF9 FGGY FHIP1B FHIP2B FIRRM FKBP14 FMNL2 FMO5 FOS FOXK2 FOXRED2 FTO GBA2 GCN1 GDAP1 GDF9 GFM1 GFM2 GHRL GINS4 GIT1 GNAL GNB4 GNG7 GOLGA5 GP6 GPAT2 GPATCH1 GPATCH8 GPNMB GPR107 GSE1 GSN GSR GTF2IRD2 GTF3C3 GTSF1L H2AC8 H2BC11 H2BC13 H2BC15 H2BC18 H3C10 H3C8 H4C1 H4C12 H4C4 H4C5 H6PD HAPLN3 HASPIN HAUS5 HAVCR1 HCFC2 HDAC11 HDAC7 HECTD3 HEG1 HERC4 HES1 HIF1AN HIP1 HKDC1 HMBOX1 HOXA5 HPS6 HPSE HSPBAP1 HTRA4 HYAL2 HYPK ICAM4 IFFO2 IFI27 IFNGR2 IFT140 IFT38 IGSF8 IKZF2 IL17C IL1R2 IL23R IL4 IL40 IL6R IL7R IMPDH1 INHBA INPP5E INTU IRAK1 IRAK1BP1 ITGA6 ITGAV ITPR3 JCHAIN KAT8 KCNK1 KCNK12 KCTD12 KCTD21 KDM1B KIAA0319L KIFC3 KLHL22 KLRC4-KLRK1 KMT5A KRABD2 KRI1 L1CAM LARP4 LARP4B LCMT2 LEAP2 LEMD2 LETM1 LFNG LGALS8 LGMN LGR6 LILRB4 LIME1 LIMK1 LINS1 LIPC LIPE LIPT2 LMOD3 LMTK2 LONP1 LONP2 LPAR2 LPAR6 LRATD2 LRRC25 LSM14B LSR LY86 MACF1 MADCAM1 MAFB MAN2A2 MAN2C1 MANBAL MAP3K21 MAP3K9 MAP4K3 MAPK11 MAPK12 MAPK8IP3 MAPK9 MAST2 MBLAC2 MCM9 MCPH1 MCTP2 MCU MED13 MED14 MED18 MEF2A MEF2D MELK METTL2A METTL3 MGA MGST1 MICAL1 MIGA1 MLLT1 MMP9 MOGS MPV17L MROH1 MROH6 MS4A6A MS4A7 MT-ATP6 MT-ATP8 MT-CO1 MT-CO2 MT-CO3 MT-CYB MT-ND1 MT-ND2 MT-ND3 MT-ND4 MT-ND4L MT-ND5 MT-ND6 MTA2 MTCP1 MTERF1 MTG1 MTHFD1L MTUS1 MYH7B MYO7A NAP1L2 NAPSA NBPF15 NCDN NCR3LG1 NEK9 NEU4 NFATC3 NFKBIL1 NFXL1 NICN1 NLK NOL9 NOM1 NOMO1 NOP9 NOTCH1 NPEPPS NPHP1 NPIPB3 NPIPB5 NPL NPRL3 NR1H3 NRARP NRDE2 NRP1 NSF NSUN5 NSUN6 NUDT19 NUP133 NUP155 NUP205 NUP210 NUPR1 NVL NXF1 OBSCN OLR1 OSBP OSBPL10 OSBPL1A OSBPL3 OSCAR OSCP1 OTOA PABIR1 PAFAH2 PAK4 PATZ1 PAXBP1 PAXIP1 PCNX1 PCNX4 PCSK1N PCSK7 PDCD1LG2 PDE4C PDE7B PDPR PDS5B PDSS1 PEAK1 PEX1 PFKFB4 PGGHG PGS1 PHC3 PHGR1 PHKA2 PHLDB2 PHLPP1 PHOSPHO2 PIF1 PIGV PIK3R2 PILRA PKIG PLA2G4C PLA2G6 PLEC PLEKHD1 PLEKHG2 PLEKHG3 PLEKHN1 PLK2 PLXDC1 PLXND1 PMM2 PMP22 PNISR POLD2 POLN POLQ POMT1 PPME1 PPP1R12B PPP1R12C PPP1R3E PPP5C PRKAB2 PRKCZ PROSER3 PRR12 PRR4 PRRT2 PSD3 PSD4 PSEN2 PTAR1 PTCH2 PTGDS PTK6 PTPN12 PTPN23 QPRT QSOX2 R3HCC1 RAB13 RAB40B RAD51 RALGAPB RALGPS1 RAPGEF6 RASL11A RAVER2 RBBP5 RBM4 RBP5 RCAN1 RCE1 RDH13 REC8 RETREG3 RFNG RGPD8 RHOBTB3 RIC3 RIMKLB RNASE1 RND3 RNF20 RNF43 RORB RP2 RPUSD2 RRP12 RSPH3 RTL6 S100A13 S100A9 SAMTOR SBF1 SCAP SCIMP SCML1 SCRN1 SDC4 SEC14L2 SEC16B SEC22C SELENOP SERINC5 SERPINA1 SESN1 SF3B3 SGK3 SKIC2 SKP2 SLC11A1 SLC12A7 SLC19A2 SLC22A5 SLC25A53 SLC31A2 SLC33A2 SLC35D2 SLC35E2B SLC36A1 SLC39A13 SLC39A14 SLC43A2 SLC45A4 SLC49A3 SLC49A4 SLC67A2 SLC9A8 SLCO4C1 SLFN12L SLK SMARCD1 SMG7 SMOX SMPD4 SNAI1 SNCA SNTA1 SNX19 SOBP SOCS6 SOWAHD SPATA2 SPG7 SPHK1 SPI1 SPIDR SPNS1 SPOPL SPP1 SREBF2 SS18 SSH1 ST7 ST8SIA1 ST8SIA6 STAB1 STARD4 STARD5 STIL STIMATE-MUSTN1 STK32C STK4 STMN3 STRIP1 STX17 STXBP4 SULT1A3 SUMO4 SYCP3 SYNE3 SZT2 TAF1A TAF1C TAF4 TAF6L TASOR TBC1D10B TBC1D19 TBC1D2 TBC1D32 TBL2 TCAF1 TCEAL9 TCEANC2 TCHP TCTN1 TECPR1 TENT5A TEX14 TFR2 TIGD5 TIMELESS TIPE1 TM9SF4 TMCC1 TMEM119 TMEM121 TMEM164 TMEM176B TMEM177 TMEM185B TMEM200A TMEM62 TMEM63B TMEM67 TMEM79 TMEM87B TNFRSF1A TNFSF8 TNK2 TNKS TNPO2 TNRC18 TNRC6C TP53 TPCN1 TRAF2 TRAF3IP2 TRAF6 TRAF7 TRAK2 TRAPPC9 TREM1 TREM2 TRIM14 TRIM28 TRIM3 TRIM41 TRIM59 TRMT2A TSC22D3 TSPAN15 TSPAN32 TSPOAP1 TSTD2 TTC21A TTL TTLL12 TTLL4 TUBGCP6 TULP3 TUT1 TXK TXNL4B TXNRD2 TYROBP U2AF2 UBA1 UBE3C UCP3 ULK2 ULK4 UPF1 UTP20 VANGL1 VARS1 VASH1 VDR VMAC VPS13D VPS37C VPS53 VPS54 VSIG4 WDR55 WDR6 WHRN WWTR1 XRCC1 XRRA1 XYLT1 YAE1 YARS2 YPEL1 ZBED3 ZBTB33 ZBTB45 ZCCHC2 ZCWPW1 ZDHHC18 ZFHX3 ZFP1 ZFPM1 ZFYVE27 ZHX2 ZMIZ1 ZMIZ2 ZNF100 ZNF124 ZNF154 ZNF219 ZNF224 ZNF268 ZNF282 ZNF284 ZNF322 ZNF324 ZNF396 ZNF408 ZNF44 ZNF449 ZNF451 ZNF461 ZNF473 ZNF483 ZNF514 ZNF518B ZNF528 ZNF552 ZNF554 ZNF563 ZNF564 ZNF576 ZNF582 ZNF592 ZNF609 ZNF616 ZNF621 ZNF627 ZNF696 ZNF7 ZNF707 ZNF71 ZNF737 ZNF74 ZNF746 ZNF773 ZNF782 ZNF783 ZNF790 ZNF83 ZNF839 ZNF883 ZNG1F ZSWIM4 ZSWIM9 ZW10

Column: mmc2.xlsx-CD8XCL-names
Genes (974): AAK1 ABRACL ACAP1 ACIN1 ACP1 ACTB ACTG1 ACYP2 ADAR ADSL AHI1 AIF1 AIM2 AKIRIN1 ALG13 ALOX5AP AMD1 ANAPC11 ANAPC16 ANAPC5 ANKRD28 ANKRD35 ANKRD37 ANKRD44 ANP32A ANTKMT ANXA1 ANXA11 ANXA2 ANXA6 AOAH APBA2 APBB1IP APEX1 APLP2 APRT AREG ARF6 ARGLU1 ARHGAP9 ARHGDIA ARHGDIB ARHGEF1 ARHGEF3 ARID5B ARL1 ARL4A ARL5B ARMCX3 ARPC2 ARPC3 ARRDC1 ASCC2 ATAD2 ATP1A1 ATP1B3 ATP5F1A ATP5F1D ATP5F1E ATP5MC2 ATP5ME ATP5MGL ATP5MK ATP6AP2 ATP6V0E2 ATP6V1F ATP8A1 ATRAID ATXN10 ATXN2L AVPI1 B2M B4GALT1 BABAM1 BABAM2 BATF BBLN BBX BCAP29 BCAP31 BCAS2 BCAS4 BCL2 BHLHE40 BIN2 BIRC3 BLOC1S1 BNIP2 BRD10 BRD2 BSG BST2 BTF3 BTG1 BTG2 BUB3 BUD23 BUD31 BZW1 C19orf53 C1orf162 C9orf78 CALM2 CALM3 CAP1 CAPG CAPN12 CAPN2 CARD19 CAST CBFB CBLB CCDC124 CCDC14 CCDC174 CCDC59 CCDC69 CCL4 CCL5 CCND3 CCNH CCPG1 CD160 CD164 CD2 CD226 CD3D CD3E CD3G CD48 CD52 CD53 CD55 CD58 CD6 CD63 CD69 CD7 CD83 CD8A CD8B CD96 CD99 CDC42 CDC42EP3 CDC42SE2 CDC5L CDK12 CDK13 CEBPG CENPC CEP43 CFAP97 CFL1 CHCHD10 CHCHD2 CHD1 CHD4 CHIC2 CHMP5 CHRAC1 CIAO2B CIRBP CIRSR CKLF CLEC2B CLEC2D CLIC1 CLK1 CLK3 CLNS1A CLPX CLTA CLTB CMPK1 CMTM3 CMTM7 CNBP CNST COA1 COMMD6 COMMD7 COQ5 CORO1B COTL1 COX11 COX6A1 COX6C COX7A2 COX8A COXFA4 CREB3 CRELD2 CREM CRIP1 CRLS1 CRTAM CRYZL1 CSDE1 CSF1 CSNK1A1 CSRNP1 CTSA CTSD CTSW CXCL16 CXCR4 CXCR6 CYCS CYREN CYTIP DAD1 DBI DBNL DCAF11 DCK DDAH2 DDIT4 DDOST DDT DDX24 DDX46 DDX5 DERL2 DGCR6L DGUOK DHX15 DHX9 DIAPH1 DNAJB9 DNAJC1 DNAJC2 DNAJC8 DPM3 DPY30 DRAP1 DSTN DTD1 DUSP1 DUSP11 DUSP14 DUSP2 DUSP4 DUSP5 DYNLL1 DYNLT1 ECD EEA1 EEF1A1 EEF2 EHD1 EIF1AX EIF2S1 EIF3E EIF3H EIF3J EIF4A1 EIF4A2 EIF4A3 EIF5 EIF5A ELF1 ELL2 EMB EMC10 EMD EML4 ENDOV ENO1 ENSA ENY2 EPC1 ERGIC2 ERLEC1 ERP29 ESF1 ETF1 EVI2A EVL EXOC5 FAM162A FAM177A1 FASLG FAU FBL FBXL3 FBXL5 FDX1 FIS1 FKBP8 FMNL1 FOS FOSB FOSL2 FOXN3 FTH1 FTL FUNDC2 FUS FXYD5 FYB1 G3BP2 GADD45B GADD45GIP1 GAPDH GGA1 GGNBP2 GHITM GLIPR1 GLRX2 GLUL GNB1 GPCPD1 GPR171 GPR35 GPR65 GPX4 GSTP1 GTF2B GTF2H5 GTF3A GUK1 GUSB GYG1 GYPC GZMB GZMM H2AJ H3-3A H3-3B HARS1 HAX1 HCLS1 HCST HERPUD2 HIF1A HIGD1A HINT1 HLA-B HLA-DPA1 HMCES HMGN1 HNRNPDL HNRNPM HOPX HSP90AB1 HSP90B1 HSPA5 HSPA8 HSPA9 HSPB1 HSPE1 HTATSF1 ID2 IDH2 IDS IER2 IFI44 IFITM1 IFITM2 IFITM3 IFNG IFNGR1 IK IL16 IL18R1 IL21R IL2RG IL32 IL7R ILF2 IMP4 ING3 INO80E INTS13 IQCB1 IQGAP1 ISCU ISG15 ISG20 ITGA1 ITGAE ITGB1BP1 ITM2A ITM2B ITM2C JAK1 JMJD6 JMY JPT1 JTB JUN JUNB JUND KCTD5 KDELR2 KDM5A KLF13 KLF6 KLRC1 KLRC2 KLRD1 KPNA2 KRT81 KRT86 KRTCAP2 KTN1 LAMP1 LAMTOR5 LAT LAX1 LCP1 LDLRAD4 LEPROTL1 LGALS1 LGALS3 LPXN LRPAP1 LRRFIP1 LSM1 LSM5 LSP1 LSR LTAP1 LTB LY6E LY9 LYSMD2 MAFF MAGOH MALT1 MANF MAP1LC3B MAP2K1 MAP3K13 MAP3K8 MARK3 MATK MATR3 MBNL1 MCL1 MCMBP MCOLN2 MCTS1 MEAF6 MED28 MED30 MED4 MFNG MGST3 MICOS10 MICOS13 MID1IP1 MIER1 MIF MIF4GD MKKS MKRN1 MMP24OS MOB4 MOSPD1 MPC1 MPC2 MPG MPST MRPL20 MRPL22 MRPL33 MRPS6 MSH3 MT-ATP6 MT-CO3 MT-CYB MT-ND1 MT-ND3 MT-ND4L MTCH1 MTFMT MTREX MTRFR MYH9 MYL12A MYL12B MYL6 MZT2A NAA20 NAB2 NACA NAF1 NBEAL1 NCR3 NDUFA11 NDUFA2 NDUFA3 NDUFA5 NDUFA6 NDUFA8 NDUFAB1 NDUFAF8 NDUFB1 NDUFB3 NDUFB4 NDUFS5 NDUFS6 NDUFS7 NDUFV2 NECAP2 NEDD8 NEMF NENF NFE2L2 NFIL3 NFKBIA NFKBID NFKBIE NFKBIZ NFU1 NHP2 NICOL1 NINJ1 NME3 NMRAL1 NMRK1 NOL12 NR1H2 NR3C1 NR4A2 NR4A3 NRAS NRBF2 NSD3 NSL1 NSMCE3 NTAN1 NUDT14 NUP50 OAZ1 OCIAD2 ODC1 OFD1 OLA1 OSTF1 OXNAD1 P2RY10 PA2G4 PABPC1 PARP8 PCGF5 PCIF1 PCNP PDCD4 PDE3B PDE4B PDIA3 PEBP1 PELO PER1 PERP PET100 PFDN5 PFKFB3 PGAM1 PGK1 PHLDA1 PHYKPL PI4KB PIGP PIK3IP1 PIK3R1 PIM3 PKM PKN2 PLP2 PLXDC1 PNRC1 POLE4 POLK POLR1F POLR2F POLR2J POLR2J3 POLR2L POLR3GL POMP PPIA PPM1K PPP1R2 PPP2R5C PPP2R5E PPP4C PPWD1 PRDX4 PRDX6 PRELID1 PRKAR1A PRKCH PRMT1 PRMT9 PRNP PRPS1 PRR13 PRRC2C PRXL2C PSMA1 PSMA3 PSMA4 PSMB2 PSMD12 PSMD14 PSMD4 PSMD8 PSME1 PTGER2 PTGER4 PTMA PTP4A1 PTPMT1 PTPN22 PTPN4 PTPRC PUF60 PYCARD RAB11FIP1 RAB1A RAB21 RAB5C RAB6A RAB7A RAB8A RAC2 RAD50 RAN RANBP1 RASA2 RASAL3 RASGEF1B RBM25 RBM3 RBM6 RBM8A RBMX RBX1 RCAN3 REL RELB RER1 RESF1 REXO2 RGCC RGL4 RGS1 RGS10 RGS19 RGS2 RHOC RHOH RICTOR RIOK3 RLF RNASEK RNF11 RNF138 RNF139 RNF166 RNFT1 RNPS1 RORA RPIA RPL10 RPL10A RPL11 RPL12 RPL13 RPL14 RPL15 RPL17 RPL18 RPL21 RPL22 RPL22L1 RPL23 RPL26 RPL27A RPL3 RPL30 RPL32 RPL34 RPL35 RPL35A RPL36A RPL37A RPL38 RPL39 RPL4 RPL41 RPL5 RPL6 RPL7A RPL7L1 RPL8 RPL9 RPLP0 RPLP1 RPLP2 RPN2 RPP30 RPS10 RPS12 RPS13 RPS14 RPS16 RPS18 RPS2 RPS20 RPS21 RPS23 RPS25 RPS27 RPS27A RPS29 RPS3 RPS4X RPS4Y1 RPS5 RPS6 RPS7 RPS8 RPSA RPSA2 RRP15 RSBN1 RSL1D1 RSRC1 RSRP1 RTCB RTN4 RUNX3 RWDD1 S100A10 S100A11 S100A4 SACM1L SAMSN1 SAP18 SAR1A SARAF SBNO1 SC5D SCAMP4 SCML4 SDCBP SDF2 SDHC SEC14L1 SEC61G SELENOH SELENOK SELPLG SERF2 SERP1 SERPINB9 SET SF1 SF3A1 SF3B4 SFPQ SH2D2A SH3BGRL3 SHKBP1 SIAH2 SKAP1 SKAP2 SKP1 SLA SLA2 SLBP SLC1A5 SLC25A26 SLC2A3 SLC39A1 SLU7 SMAP2 SMARCC1 SMC5 SMIM12 SMIM26 SNAPC1 SNRPB SNRPD1 SNRPD2 SNRPE SNRPG SOCS1 SOCS3 SOD1 SON SP140L SPCS1 SPCS3 SPPL2A SPRY1 SRA1 SRGN SRI SRP14 SRP19 SRP72 SRP9 SRRM1 SRSF2 SRSF9 SSBP4 SSR1 SSR4 SSU72 STARD3 STARD3NL STAT4 STK17A STOM STRAP STUB1 SUB1 SUMO2 SUMO3 SUPT4H1 SUSD3 SVIP SWSAP1 SYNCRIP SYPL1 SYS1 SYTL3 TAF12 TAGAP TAGLN2 TALDO1 TANK TAX1BP1 TBC1D10C TBCD TDP2 TFG TFIP11 TGIF2 THEMIS TIFA TIGIT TIMM13 TIMM17A TIMM17B TIMP1 TIPARP TKT TMA7 TMC6 TMED2 TMEM109 TMEM123 TMEM147 TMEM14B TMEM160 TMEM165 TMEM230 TMEM59 TMSB4X TMX4 TNFAIP3 TNFRSF18 TNFSF10 TNIP1 TNIP3 TOMM20 TOMM7 TOPORS TOR3A TPD52 TPI1 TPM4 TPT1 TRA2A TRAM1 TRAPPC6A TRIR TSC22D2 TSC22D3 TSPO TSPYL2 TSR3 TSTD1 TTC17 TTC19 TTC3 TUBA1A TUBA1B TUBA4A TUBB4B TUFM TXN TXNIP TZMP1 U2AF1L4 UBA52 UBAC2 UBC UBE2D2 UBE2D3 UBE2H UBE2I UBE2V2 UBE4B UBL3 UBL5 UBXN4 UGP2 ULBP2 UNC119 UQCR10 UQCRC1 UQCRC2 UQCRQ USP1 USP3 VAMP8 VASP VCPKMT VDAC2 VDAC3 VIM VMP1 VOPP1 VPS28 VPS29 VPS35 VSIR WDR43 WDR74 WSB1 XBP1 XCL1 XCL2 YAF2 YBX1 YBX3 YIPF5 YJU2 YPEL5 YWHAE ZBED11 ZBTB1 ZBTB38 ZC3H12A ZC3H15 ZCCHC10 ZCRB1 ZEB2 ZFAND5 ZFAND6 ZFP36 ZFP36L1 ZFP36L2 ZMPSTE24 ZNF207 ZNF324 ZNF326 ZNF331 ZNF644 ZNF683 ZNF92 ZNG1A ZNHIT3 ZRANB2 ZSWIM7 ZYX

Column: mmc2.xlsx-CD8CM-names
Genes (978): ABLIM1 ABRACL ACTR2 ADRM1 ADSS2 AHNAK AKAP13 AKAP9 AKIRIN1 AKNA ALG13 AMD1 ANAPC11 ANKRD12 ANXA1 ANXA2 AP3S1 APBA2 APMAP APRT ARAP2 AREG ARF1 ARF4 ARF6 ARGLU1 ARHGAP45 ARHGEF1 ARID4B ARID5A ARID5B ARL4A ARL4C ARL6IP1 ARLN ARPP19 ASH1L ASXL1 ATG12 ATP1A1 ATP1B3 ATP5F1C ATP5F1E ATP5IF1 ATP5ME ATP5MG ATP5PD ATP6AP2 ATP6V0B ATP6V0E1 ATP6V1G1 ATRX ATXN7 B3GNT2 BAZ1A BBX BCL11B BCL7B BCLAF1 BDP1 BEX4 BIRC2 BIRC3 BIRC6 BLOC1S4 BRD2 BTF3 BTG1 BTG2 BZW1 C12orf75 C19orf53 C1QBP C9orf78 CALM1 CALM2 CALR CAMK4 CAND1 CASP3 CASP8 CAST CBX3 CCDC12 CCDC59 CCNC CCNG1 CCNH CCNI CCNL1 CCR7 CCSER2 CCT3 CCT4 CD164 CD37 CD44 CD47 CD48 CD53 CD55 CD8B CDC37L1 CDC42SE2 CDK17 CDV3 CEBPB CEBPZ CELF2 CEMIP2 CENPC CGGBP1 CHCHD2 CHCHD7 CHD1 CHD2 CHMP1B CIB1 CIRBP CIRSR CKAP2 CKS2 CLDND1 CLEC2B CLNS1A CLTA CMC1 CMPK1 CMSS1 CMTM6 CMTM7 CNBP CNN2 CNOT1 CNOT4 CNOT6L COMMD6 COPB1 COTL1 COX4I1 COX5B COX6C COX7C COX8A COXFA4 CRBN CRELD2 CREM CRIP1 CRTAM CSDE1 CSGALNACT2 CSNK1A1 CSNK1D CSRNP1 CST7 CSTB CTSS CUTA CXCR3 CXCR4 CYCS CYLD CYRIB CYTH1 CYTIP DBF4 DBI DCTN6 DCXR DDIT3 DDIT4 DDX18 DDX21 DDX24 DDX27 DDX3X DDX5 DDX6 DENND4A DERL2 DIP2A DNAJA1 DNAJB11 DNAJB6 DNAJB9 DNAJC1 DNAJC21 DNTTIP2 DOCK10 DPM1 DUSP10 DUSP11 DUSP2 DUSP4 DYNLL2 EAPP EEF1A1 EEF1B2 EEF1D EEF2 EIF1 EIF1AX EIF1B EIF2A EIF2S1 EIF2S2 EIF3A EIF3E EIF3F EIF3G EIF3H EIF3I EIF3J EIF3K EIF3L EIF3M EIF4A1 EIF4A3 EIF4B EIF4G2 EIF5 EIF5B ELF1 ELL2 ELOB ELOVL5 EMB EMC4 EMD EML4 EMP3 ENO1 ENSA ENY2 EPB41 EPC1 EPC2 ERBIN ERLEC1 ERP29 ESCO1 ETS1 EVI2A EVI2B EZR FAM107B FAM133B FAM177A1 FAU FBL FDX1 FKBP11 FKBP5 FMC1-LUC7L2 FNBP1 FNBP4 FOSL2 FOXN3 FOXP1 FRG1 FRMD4B FTH1 FUS FXYD5 FYN FYRD1 FYTTD1 G3BP1 G3BP2 GABARAPL1 GABARAPL2 GADD45A GADD45B GADD45GIP1 GALNT11 GBP2 GCC2 GGNBP2 GHITM GIMAP5 GIMAP7 GLS GLUD1 GNAI3 GNAS GNG2 GNL1 GNL3 GOLGA4 GOLGB1 GPBP1 GPCPD1 GPR132 GPR171 GPR183 GPSM3 GRPEL1 GSPT1 GSTK1 GTF2B GTF3A GUK1 GYPC GZMK GZMM H1-10 H1-3 H1-4 H2AC20 H2AZ1 H2AZ2 H3-3B H4C3 HADHA HBP1 HCLS1 HECTD1 HIF1A HIGD2A HINT1 HNRNPA0 HNRNPA1 HNRNPAB HNRNPC HNRNPF HNRNPK HNRNPM HNRNPR HNRNPU HSD17B11 HSP90AB1 HSP90B1 HSPA5 HSPA9 HSPD1 HSPE1 HSPH1 ICAM3 ICE1 IDI1 IDS IER2 IFI16 IFITM2 IFNGR1 IFRD1 IGBP1 IKZF1 IL4R IL7R IMP3 IMPDH2 ING3 INSIG1 IQGAP2 ISCA1 ISCU ISG20 ITGA4 ITM2A ITSN2 JAK1 JMJD1C JOSD1 JPT1 JTB JUNB JUND KAT6A KDELR2 KDM6B KHDRBS1 KLF13 KLF2 KLF3 KLHL24 KMT2E KPNA2 KRAS KRT10 KTN1 LAMP1 LAMTOR5 LAPTM5 LBH LDHA LDHB LDLRAD4 LEPROTL1 LIMD2 LITAF LMAN2 LMNA LMNB1 LRBA LRPPRC LRRFIP1 LSM1 LSR LTA4H LTB LUZP1 LYAR LYST MAF1 MAFF MAGOH MALT1 MAP3K2 MAP3K8 MAPK1IP1L MARCKSL1 MATR3 MBNL1 MBP MCL1 MCUB MECP2 MED28 METAP2 MGAT4A MGST3 MIA3 MIDN MIER1 MOB1A MOB4 MORF4L1 MORF4L2 MPC2 MPHOSPH8 MRFAP1 MRPL1 MRPL23 MRPL33 MRPL50 MRPL54 MRPL57 MRPS21 MSL2 MT-ATP6 MT-CO1 MT-CO2 MT-CO3 MT-CYB MT-ND1 MT-ND2 MT-ND3 MT-ND4 MT-ND4L MT-ND5 MT2A MTDH MTERF4 MYADM MYH9 MZT2B N4BP1 N4BP2L2 NAA50 NACA NAMPT NAP1L1 NASP NDFIP1 NDUFA1 NDUFA11 NDUFA3 NDUFA5 NDUFA6 NDUFB2 NDUFB6 NDUFS5 NDUFS6 NDUFV2 NECAP2 NFE2L2 NFKBIA NFU1 NIBAN1 NICOL1 NIPBL NKTR NOC2L NOL7 NOP10 NOP53 NOP56 NOP58 NPM1 NR1H2 NR4A2 NR4A3 NRBP1 NSD3 NSMCE3 NUCLEOLIN NUP98 OAT ODC1 OFD1 ORAI1 OSBPL8 OSER1 OST4 OSTC OTULIN P2RY8 P4HB PABPC1 PABPC4 PAFAH1B1 PAIP2 PARK7 PARP8 PBDC1 PBXIP1 PCBP1 PCBP2 PCM1 PCMT1 PDCD2 PDCD4 PDCL3 PDE3B PDE4B PDIA3 PDZD8 PERP PET100 PFDN2 PFDN5 PFKFB3 PGK1 PHF20 PHF3 PHF5A PHYKPL PIK3IP1 PIK3R1 PIM1 PIM2 PIM3 PITHD1 PLEKHB2 PLIN2 PLP2 PNISR PNN PNPLA8 PNRC1 POLD4 POLR1D POLR2C POLR2E POLR2L PPIA PPIG PPIL4 PPP1CB PPP1R10 PPP1R16B PPP1R2 PPP2R1A PPP2R2A PPP2R5C PPP4R3A PPWD1 PQBP1 PRKAR2A PRKDC PRKX PRMT2 PRP4K PRPF38A PRPF40A PRRC2C PRXL2C PSAP PSMA3 PSMB1 PSMC4 PSMD13 PSMD9 PSME1 PSMG2 PTGER4 PTMA PTP4A1 PTP4A2 PTPN2 PTPN7 PTPRC RAB10 RAB11A RAB2A RAB5A RAB9A RABIF RAC1 RACK1 RAD21 RAD23B RALA RALGAPA1 RAN RB1CC1 RBL2 RBM17 RBM3 RBM38 RBM39 RBM4 RBMS1 RBMX RBMXL1 RBX1 RCAN3 REEP5 REL RESF1 REST RGCC RGS10 RHOG RHOH RILPL2 RIOK2 RMND5A RNASET2 RNF114 RNF125 RNF126 RNF139 RNF145 RNF149 RNF19A RNF213 RNMT RNPS1 RO60 ROCK1 RPL10 RPL10A RPL11 RPL12 RPL13 RPL13A RPL14 RPL15 RPL17 RPL18 RPL18A RPL19 RPL21 RPL22 RPL22L1 RPL23 RPL23A RPL24 RPL26 RPL27 RPL27A RPL28 RPL29 RPL3 RPL30 RPL31 RPL32 RPL34 RPL35 RPL35A RPL36 RPL36A RPL36AL RPL37 RPL37A RPL38 RPL39 RPL4 RPL5 RPL6 RPL7 RPL7A RPL8 RPL9 RPLP0 RPLP1 RPLP2 RPS10 RPS11 RPS12 RPS13 RPS14 RPS15 RPS15A RPS16 RPS18 RPS19 RPS19BP1 RPS2 RPS20 RPS21 RPS23 RPS24 RPS25 RPS26 RPS27 RPS27A RPS28 RPS29 RPS3 RPS3A RPS4X RPS5 RPS6 RPS7 RPS8 RPS9 RPSA RPSA2 RSF1 RSL1D1 RSL24D1 RSRC2 RSRP1 RTF1 RTN4 RTRAF RUNX3 RWDD1 S100A10 S100A11 S1PR4 SAMHD1 SAP18 SAR1A SARAF SAT1 SATB1 SBDS SC5D SCAF11 SCAND1 SDCBP SEC14L1 SEC61B SEC62 SELENOK SELENOM SELENOS SELENOT SELL SERBP1 SERINC1 SERP1 SERPINB1 SERTAD1 SESN3 SET SETD2 SF1 SF3B1 SF3B5 SFPQ SH2D1A SHOC2 SIAH2 SINHCAF SIRAL2 SIRT2 SKI SKIL SKP1 SLA SLBP SLC16A3 SLC1A5 SLC25A3 SLC25A33 SLC25A36 SLC25A5 SLC25A6 SLC2A3 SLC38A1 SLC38A2 SLC71A1 SLC7A5 SLFN5 SLIRP SLU7 SMAP2 SMC5 SMCHD1 SMDT1 SMIM15 SMIM26 SNRPB SNRPD2 SNRPF SNRPG SNU13 SNX2 SOCS1 SOCS3 SOD1 SOD2 SON SPCS1 SPOCK2 SPTY2D1 SQSTM1 SRGN SRPRA SRRM1 SRRM2 SRRT SRSF11 SRSF2 SRSF3 SRSF5 SRSF7 SSB SSH2 SSR2 SSR4 ST13 STAG2 STAT1 STAT3 STAT4 STK17A STK17B STK4 STXBP3 SUB1 SUMO1 SURF2 SVIP SYAP1 SYF2 SYNE2 SYTL3 TACC1 TAF1D TAF7 TAGAP TAGLN2 TAPBP TAX1BP1 TBC1D15 TC2N TCEA1 TCF7 TCP1 TECR TENT5C TERF2IP TES TGFB1 TGIF1 THRAP3 TIMM10 TIMM17A TIPARP TLE5 TM9SF2 TMA7 TMED9 TMEM123 TMEM165 TMEM170A TMEM219 TMEM230 TMEM243 TMEM59 TMF1 TMOD3 TNFAIP3 TNFRSF1B TNIP2 TOB1 TOMM20 TOMM7 TOP1 TOX4 TPM3 TPM4 TPT1 TRA2A TRAM1 TRAPPC6A TRAT1 TRIM22 TRIR TRMT10C TRMT112 TSPYL2 TSTD1 TTC3 TUBA1A TUBA1B TUBA4A TUBB2A TUBB4B TUFM TUT4 TXNDC17 TXNIP U2AF1 UAP1 UBA52 UBE2A UBE2B UBE2D3 UBE2J1 UBE2N UBE2S UBXN1 UFC1 UFM1 UGP2 UQCRB UQCRC2 UQCRFS1 UQCRH USE1 USP14 USP15 USP16 USP3 UTRN UXT VAMP8 VAPA VAV3 VCP VDAC1 VDAC2 VIM VPS37B VPS4B VSIR WAC WASF2 WBP11 WDR43 WDR74 WIPF1 WNK1 WTAP XBP1 XRN2 YBX1 YBX3 YPEL5 YTHDF2 YWHAB YWHAQ YWHAZ ZBTB1 ZC3H15 ZFAND5 ZFAND6 ZFC3H1 ZFP36 ZFP36L2 ZNF207 ZNF267 ZNF331 ZNF394 ZNF622 ZNF655 ZNF770 ZNF791 ZNF830 ZNHIT3
